Source: Rummagene, which extracts columns of genes from supplementary tables. Genes are given as human symbols even where the study used another organism, and not in the table's order.

Genes (55): ABCG2 ACTRT3 APOBEC3H AQP1 ARHGAP30 AUH BBC3 BORCS8 C3orf80 CAVIN4 CEP126 CEP19 COL13A1 COX7C DLL1 EFCAB6 EGR2 EPSTI1 FEZF1 FKBP2 FRMPD1 GALNT12 GLT8D2 GRM2 H2AC6 HAL HOXC8 IFIT3 KIAA0825 LHX9 LRRN4 MGAT2 MRC2 MRPS6 MTMR9 NFATC2 P2RY1 PRAC2 PTPRN2 RASD1 RBM8A RNF112 RUNX3 SEPTIN3 SH2D6 SLC11A1 SLC51B SOBP TCP10L USP2 VAMP5 VANGL2 WNT9A ZFP2 ZNF233
Column: elife-66608-supp1.xlsx-Sheet1-Unnamed_1; elife-66608-data1.xlsx-Table1-Gene_Symbol
Caption: < 0.05 showed either reduced TE or upregulated TE upon KSR1 disruption (Figure 1B–C, **Supplementary file 1**)  Genes translationally altered by KSR1.Translational efficiency of mRNAs (58 decreased; 40 increased) upon KSR1 knockdown in HCT116 and HCT15 cells, related to Figure 1B

Genes (11): CA2 CAPG CHRNB1 ECM1 EGR2 FBLN5 NR2F1 NR4A1 TGFB3 TNFRSF12A VIM
Column: elife-66608-supp2.xlsx-Sheet1-Supplementary_File_2_KSR1-dependent_genes_predicted_in_mesenchymal-up_signature_identified_by_GSEA; elife-66608-data1.xlsx-Table2-Unnamed_0
Caption: Up”, and “Gotzmann EMT up” , that had significantly decreased translation upon KSR1 disruption (**Supplementary file 2**)  KSR1-dependent genes predicted in mesenchymal-up signature identified by GSEA.GSEA for the subset of translationally controlled genes involved in ‘Hallmark EMT signature’, ‘Jechlinger EMT Up’, and ‘Gotzmann EMT up’ in a KSR1-dependent manner

Genes (56): ABCG2 ACTRT3 APOBEC3H AQP1 ARHGAP30 AUH BBC3 BORCS8 C3orf80 CAVIN4 CEP126 CEP19 CFAP99 COL13A1 COX7C DLL1 EFCAB6 EGR2 EPSTI1 FEZF1 FKBP2 FRMPD1 GALNT12 GLT8D2 GRM2 H2AC6 HAL HOXC8 IFIT3 KIAA0825 LHX9 LOC102725191 LRRN4 MGAT2 MRC2 MRPS6 MTMR9 NFATC2 P2RY1 PRAC2 PTPRN2 RASD1 RNF112 RUNX3 SEPTIN3 SH2D6 SLC11A1 SLC51B SOBP TCP10L USP2 VAMP5 VANGL2 WNT9A ZFP2 ZNF233
Column: elife-66608-data1.xlsx-Table1-Gene_stable_ID
Caption: either reduced TE or upregulated TE upon KSR1 disruption (Figure 1B–C, Supplementary file 1, **Source data 1**)  Translational efficiency of mRNAs significantly altered by KSR1 analyzed using Anota2seq

Paper: PMC8195604
